Gene lists read by software from the paper's tables and supplementary files (Rummagene). Names were converted to human gene symbols, whatever the organism studied; row order is not kept.

Genes (5): VEGFA MMP12 GAPDH TIMP1 MMP9
Column: materials-15-00015.nxml--Gene
Caption: volume of 20 μL using specific primers. A list of primers is shown in **Table 1**  Primers used in the workGAPDHVEGFTGF-b1IL-1bMMP-1MMP-9MMP-12TIMP-1

Paper: PMC8745956
